Source: Rummagene, which extracts columns of genes from supplementary tables. Genes are given as human symbols even where the study used another organism, and not in the table's order.

Genes (22): C6, C9, TBL1XR1, PLAC8, CNOT11, CDK5RAP1, POLR3G, BBS9, C12orf57, CKLF, POLR3F, C4A, POLR3H, POLR3E, NUCLEOLIN, C7, MIEN1, SUPT20H, C3, CD82, C2, C5
Column: ECAM2020-3821248.nxml--Number
Caption: To date, about 42 chalcones in licorice have been reported (**Table 1**)  The sources of chalcones from licoriceC1C2C3C4C5C6C7C8C9C10C11C12C13C14C15C16C17C18C19C20C21C22C23C24C25C26C27C28C29C30C31C32C33C34C35C36C37C38C39C40C41C42

Paper: PMC7102474
